Paper: PMC10208702
Gene lists read by software from the paper's tables and supplementary files (Rummagene). Names were converted to human gene symbols, whatever the organism studied; row order is not kept.

Column: hc9-7-e0140-s002.xlsx-Liver-specific_classifier_genes-Gene
Caption: SUPPLEMENTARY MATERIAL
Genes (20): VTN, ADH4, APOA2, AMBP, HRG, ATF5, FGB, KNG1, FGA, SERPINA1, APOA1, APOC3, HPD, TTR, FGG, APOH, ORM1, HP, ALB, RBP4
